Source: Rummagene, which extracts columns of genes from supplementary tables. Genes are given as human symbols even where the study used another organism, and not in the table's order.

Genes (76): SLC35G2, CNTN6, ASXL1, SACS, HNRNPL, PRP4K, DYNC1I2, LMAN1, INO80E, CEP164, TMEM196, RAPGEF2, SMC6, VPS37B, RBPJ, DIAPH1, RGS22, KCNMA1, STAU2, ACBD3, SPAG9, CEP290, DNAAF4, UGDH, HERC5, CEP76, VEGFA, LMTK3, TGFBR2, VASP, CDC7, WDR87, CHEK1, EIF5B, AASDH, COXFA4L3, NRXN2, SHC1, PRRC2C, SREK1IP1, CEP57, SLC35F5, MSH3, MYO6, SRFBP1, RFC3, PRR11, ADAMTS18, USP35, PIK3C2G, ELAVL3, E2F3, DHX36, USP42, RNF145, ULK4, ADAMTS17, ASH1L, SFRP5, ABCA9, RYR2, CCDC150, CASP5, PDS5B, ADAMTSL4, RHOQ, TCF25, RBL1, SMAP1, ADAM30, TTF1, AK9, ZFTRAF1, TCF7L2, RBM43, SINHCAF
Column: 12865_2020_350_MOESM1_ESM.xlsx-Sheet1-Unnamed_4
Caption: basic procedure to make the vaccines and the challenge protocol is depicted in Fig. **1**  Additional file 1: Supplementary Table 1. Personal vaccines peptides selected in murine models

Paper: PMC7201681
